Source: Rummagene, which extracts columns of genes from supplementary tables. Genes are given as human symbols even where the study used another organism, and not in the table's order.

Genes (194): PRB1 PNMA1 SHD ACTN1 TTC32 CETN1 DBNL BLVRB PARP1 SH3GLB2 SLC4A1 TSNAXIP1 PTPN12 SPATA32 APBB1 SSBP4 FAM131B KLHL14 MAGEC2 ITCH ZNF768 ECHDC1 TUT1 GSS SUPT5H IMPDH2 LGALS13 CRYBG2 PGM2 RUNX1T1 E2F2 EXOSC7 RNF157 SMAD1 PCED1A OXR1 MYLK ERP27 AAMP PACSIN1 CCDC6 HGS TTN DPH2 SF3B4 FAM131C CALML3 ITGB1BP2 SHCBP1 SLC7A6OS KHDC4 FSIP1 MAGI1 KHDRBS3 PNMA2 SCYL3 ACBD3 SCOC ACTN4 AKR7A2 CCDC89 CABP4 NAP1L1 MAGEA11 OPLAH PAIP1 GPR85 USP13 CRNN MAPK1IP1L SASS6 BLMH PLEKHA4 STUB1 ARNT NUDT3 UBE2B NSFL1C CEP250 TRIM28 SRXN1 SHQ1 PRH1 CETN2 OTUD5 MTCP1 LASP1 CHRNA3 CRK RAD23B IRF2BP2 BCAR1 MCM6 CRYBA1 RASGRP3 PDE6D PCMTD1 SCML1 ARMC6 HEPHL1 SPEG PDE9A NUDT1 KASH5 ANXA11 POLR2H PAFAH1B3 NOL3 TP53 ANXA2 PTGS2 GRHPR ANXA10 RGS20 WIPF1 SMAD4 VCP EEF2K COMP CALCOCO1 SSBP2 OGT SNX9 DYDC2 RAD23A SERPINB2 NEDD4L CRYBB1 TPM3 SPATA20 GCSH ANAPC15 UBE2Q1 CSTF2 ANXA8 EPN1 GPHN ENTR1 CAPS TNS1 TPM1 NDRG2 BNIP2 TOM1 CERT1 CYB5R3 CRACR2B GSN NEDD9 VCL ZSCAN2 THOP1 UBL7 SHMT1 SH3D19 HSPA2 PRRC2B TPM2 TRIP10 TPM4 ATCAY XPNPEP1 RPSA ESD CCDC97 TLK1 APBA1 KIZ CPEB3 ARFGAP1 CAMKK1 PPP4R3A THEM5 WARS1 HCLS1 LBHD1 UBXN1 ZSCAN20 NAPB SPRR3 MTUS1 RILPL1 RABEP2 CAMKK2 PGCKA1 NCCRP1 FAF1 DAP CIAPIN1 PPIH DIXDC1 CCDC40 ATIC EIF4B
Column: DataSheet_1.xlsx-DATA_FILE_S1-DATA_FILE_S1_Antigen_targets_found_with_ApoE-_-_IgM_z-score_3
Caption: that IgM from ApoE-/- mice significantly bound (average z-score > 3) 221 proteins ( **Data File S1**)  Click here for additional data file

Genes (100): MISP OPLAH OTUD5 UNC5CL EPN1 GNAS NAPB SPR LMNA SMAD4 ARAP1 WBP11 ISOC2 NHERF4 RASGRP3 RAD23A SHMT1 CLIC2 DNAJC11 ITCH ZNF701 PIK3R6 CRACR2B PDE1B MCM6 RPA3 PHOSPHO1 ATIC RAG1 UBE2Q1 LGALS13 CAPS WIPF1 ANXA10 GORASP2 FRK SNAP91 NDRG2 ACAP1 CLC IMPDH1 RNF157 YBX2 ZYX SASS6 EYA1 RILPL1 PGK2 LRATD2 SART3 CDKN2AIP CEP120 SCNN1D CEP250 RPSA COL5A2 PTPN23 ARNT SRXN1 CERS6 SPATA20 TOM1 NUDT1 ATP5F1B SFN DAP TCL1A CSNK2A1 NUDT3 FAM131B PLD3 ERP27 RTCA GALE PPCS CCDC89 CPLANE2 ALDH1L1 AKR7A2 SF3B4 HOOK2 OCRL USP13 TP53I3 UBQLN2 TLE3 HEBP2 CCDC57 SNRPA ZNF207 AK7 SRI GPR85 ARV1 ANXA6 ATF7IP2 FBXO2 TP53TG5 ARMC6 CELF4
Column: DataSheet_1.xlsx-DATA_FILE_S2-DATA_FILE_S2_Antigen_targets_found_with_C57BL_6J_IgM_z-score_3
Caption: that IgM from ApoE-/- mice significantly bound (average z-score > 3) 221 proteins ( **Data File S1**)  Click here for additional data file

Genes (186): RABEP2 CHEK2 COMP GOPC PGCKA1 IMPDH2 LGALS13 PNMA2 FAF1 TPM1 VCP CETN2 NAP1L1 SPEG NUDT3 EIF4A2 NEDD4L TRIM28 CCDC97 HSPA2 STUB1 SCOC EPN1 PTGS2 SHD TSR2 KHDRBS3 SHQ1 DIXDC1 CEP250 SCML1 FSIP1 MAGEC2 ERP27 RASGRP3 BLVRB THOP1 AKT2 ADH5 CCDC40 PAIP1 RAD23B NPIPA8 AKR1A1 PRRC2B FAM131B FAM131C TPM2 CPEB3 CERT1 SSBP2 TNS1 SPATA32 THEM5 PPIA N4BP1 MCM6 CCDC6 GPHN SRXN1 RGS20 AKT1 BCAR1 AAMP NDRG2 PRH1 KIZ WIPF1 CCDC89 GRHPR SF3B4 PPP4R3A NSFL1C PDIA2 SASS6 CRKL RPSA ARFGAP1 ARNT NEDD9 MTURN GGA2 TPM4 MTUS1 PNMA1 GGA3 ZSCAN2 WARS1 NUDT1 CRACR2B ATF6 CHRNA3 MAGEA11 CRK TPM3 UBE2Q1 CRYBB1 GSN TRIP10 PPIH DBNL TTN SSBP3 CALCOCO1 CRNN ANXA11 UBE2O LBHD1 SCYL3 CAMKK2 CRYBG2 SHMT1 ANXA2 TP53I3 CRYBA1 ACTN1 POLR2H BNIP2 SMAD4 UBXN1 SLC7A6OS MAGI1 OPLAH ECHDC1 CETN1 SH3GLB2 MAGEA8 EEF2K TUT1 SNX9 GPR85 RAD23A ANXA10 SPR SMAD1 AKR7A2 GAB1 GCSH SPATA20 TLK1 RUNX1T1 TOM1 TTC32 MAPK1IP1L PDCD6IP ENTR1 UBE2B DPH2 NAPB PAFAH1B3 CAPS APBB1 ANXA8 SERPINB2 ATIC DAP IGBP1 OXR1 IRF2BP2 RNF157 TP53 NCCRP1 FCHSD2 ACTN4 USP13 APBA1 OTUD5 CIAPIN1 EXOSC7 EIF4B ITCH MBP UBL7 SHCBP1 SSBP4 CALML3 PTPN12 ATCAY PACSIN1 XPNPEP1 ANAPC15 RILPL1 ITGB1BP2 PLEKHA4 ACBD3 HCLS1
Column: DataSheet_1.xlsx-DATA_FILE_S3-DATA_FILE_S3_Antigen_targets_found_with_ApoE-_-_IgG_z-score_3
Caption: that IgM from ApoE-/- mice significantly bound (average z-score > 3) 221 proteins ( **Data File S1**)  Click here for additional data file

Genes (104): DUSP15 OPLAH PIK3R6 HDGFL1 EPN1 PHOSPHO1 TCL1A TMEM116 ARNT SASS6 ZYX ARHGEF28 LMNA FRK SMAD4 OTUD5 ERP27 NHERF4 SFN TLE3 SRI RPSA FAM131B CEP120 NEDD4L GPR85 CSNK2A1 SNRPA SRXN1 MCM6 SF3B4 OCRL GNAS CCDC89 PGK2 RAG1 HOOK2 SHMT1 MAPK7 TXNRD1 ANXA10 RPA3 CERS6 CARD9 STN1 ITCH SNAP91 RNF157 TCEA3 PLD3 AK7 GORASP2 CLIC2 PDE1B CPLANE2 ATF7IP2 PTP4A2 CELF4 NDRG2 ZNF207 FBXO2 SRRT WBP11 DAP ATIC TOM1 BCL2 KCNA3 DNAJC11 PTPN23 ARAP1 MISP ANXA6 SPR FGFRL1 SPATA20 RAD23A AKR7A2 ZNF701 CLC UBE2Q1 YBX2 ARMC6 CEP250 ISOC2 TP53I3 NUDT3 RENBP NAPB RTCA ACAP1 CAPS GOLPH3 RASGRP3 UNC5CL LGALS13 DLG3 WIPF1 CDKN2AIP GALE YARS1 CRACR2B ANXA4 ATP5F1B
Column: DataSheet_1.xlsx-DATA_FILE_S4-DATA_FILE_S4_Antigen_targets_found_with_C57BL_6J_IgG_z-score_3
Caption: that IgM from ApoE-/- mice significantly bound (average z-score > 3) 221 proteins ( **Data File S1**)  Click here for additional data file

Paper: PMC8299997
